Paper: PMC8028713
Source: Rummagene, which extracts columns of genes from supplementary tables. Genes are given as human symbols even where the study used another organism, and not in the table's order.

Column: 13052_2021_Article_1027.nxml--Gene_mutation
Caption: channels have been associated with a number of early-onset epileptic encephalopathies. A total of **7**  Treatment outcomes of patients with early-onset epileptic encephalopathiesKCNQ2KCNQ3KCNT1SCN2ASCN1ASCN8A
Genes (6): KCNQ2 KCNQ3 KCNT1 SCN1A SCN2A SCN8A
